Paper: PMC12196179
Gene lists read by software from the paper's tables and supplementary files (Rummagene). Names were converted to human gene symbols, whatever the organism studied; row order is not kept.

Column: pharmaceuticals-18-00771.nxml-Table_3-Target_Name
Genes (19): ACE, APP, CASP3, CYP3A4, ESR1, GSK3B, HSP90AA1, HSP90AB1, ICAM1, KDR, MAOA, MAOB, MAPK14, MMP9, NR3C1, PPARA, PPARG, PTGS2, SIRT1
